Gene lists read by software from the paper's tables and supplementary files (Rummagene). Names were converted to human gene symbols, whatever the organism studied; row order is not kept.

Genes (839): AADAT, ABHD12, ACAD8, ACADVL, ACAP1, ACAP2, ACKR3, ACSS1, ACVR2A, ADAMTS15, ADAMTS8, ADCY5, ADGRL2, ADGRL4, ADK, AEBP1, AFF3, AGAP1, AGFG1, AHRR, AHSP, AKAP6, ALDOA, ALG14, ALG2, ALOXE3, ANKRD10, ANKRD42, ANKRD6, AP3M1, AP5M1, APLP2, APMAP, APOBR, APOL3, ARB2A, ARFGEF2, ARHGAP15, ARHGAP32, ARHGDIB, ARL13B, ARL2, ARL4C, ARL5B, ARMC5, ARPP19, ARPP21, ARRDC3, ASB18, ASCL2, ASGR1, ASPHD1, ASPM, ATL3, ATP12A, ATP2A1, ATP2A3, ATP6V1E1, ATPAF1, ATXN2L, AUH, B3GAT1, B4GALNT3, BAAT, BACC1, BACH2, BAD, BANK1, BBIP1, BCKDK, BCL11A, BCL2L10, BCL2L13, BCL6B, BDH2, BEST1, BFSP1, BID, BIVM, BRD9, BTN3A3, BTNL9, C14orf132, C17orf100, C17orf107, C1QB, C1QBP, C1QL3, C1orf74, C1orf87, C2orf15, C3orf38, C4BPA, C9orf50, C9orf72, CA1, CA10, CAB39, CACNA1C, CACNB2, CADPS, CALHM6, CAMK1G, CAMK2B, CAMK2G, CAMTA2, CAPN1, CATSPERZ, CAVIN4, CBS, CCDC127, CCDC146, CCDC81, CCDC83, CCDC85A, CCDC86, CCDC88B, CCDC89, CCDC90B, CCKAR, CCL26, CCM2, CCND2, CCPG1, CD19, CD34, CD38, CD46, CD5, CD55, CDH19, CDH7, CDIPT, CDK20, CDX2, CEP72, CERKL, CFAP119, CFAP206, CFH, CFHR1, CFHR3, CFHR4, CFHR5, CGA, CGGBP1, CGRRF1, CHCHD1, CHMP2B, CHRNE, CHST10, CISD2, CKS2, CLCN3, CLDN17, CLN3, CMPK1, CMTM8, CNN3, CNOT10, CNOT11, CNTN4, COA5, COCH, COL15A1, COL4A3, COL4A4, COMTD1, COPS8, COX11, COX8A, CPN2, CPSF7, CR1, CR1L, CR2, CRACDL, CRB1, CREBZF, CRTAC1, CST3, CST7, CSTB, CTBS, CTNS, CWC22, CYB561A3, CYP2J2, CYP4A11, DAAM1, DAGLA, DAPP1, DAW1, DBNL, DCAF16, DCP1B, DDB1, DDB2, DDIT4, DDIT4L, DDX56, DERL2, DHFR2, DHX33, DIRAS2, DISC1, DLG2, DLG4, DNAJB14, DNAJC4, DNER, DPYD, DSC2, DSEL, DTX2, DUSP22, DYNLT1, EED, EFEMP1, EFHD2, EFNA5, EHBP1, EHBP1L1, EIF3C, EIF3CL, EIF5A, ENO3, ENTPD6, EPHA3, EPHA6, ERP44, ESRRA, EXOC3, EXOC5, F13B, FAAH, FADS2, FAM162A, FAM171A1, FAM43A, FAM89B, FANCL, FAU, FBRS, FBXL17, FBXO36, FEN1, FER, FERMT3, FGL2, FKBP2, FKBP4, FLRT1, FLRT3, FLT3, FOXC1, FOXD2, FOXE3, FOXP2, FUS, FZD4, G0S2, GADD45G, GADL1, GALNT12, GALNT5, GALNTL6, GBE1, GBP1, GBP2, GBX2, GCH1, GINS1, GLB1L2, GMDS, GNAI1, GNB5, GNG5, GP5, GPBAR1, GPD2, GPR12, GPR137, GPR150, GPR85, GSAP, GSDMD, GSX1, GTF2I, GTF2IRD2, GTF2IRD2B, GTF3A, GTF3C1, GZF1, GZMB, H2AZ1, H2AZ2, HACD1, HACD2, HAPLN3, HES7, HIKESHI, HIP1, HIRIP3, HKDC1, HMSD, HNF4G, HOOK1, HPF1, HPSE2, HSD11B1, HSD3B7, HSF2BP, HTR1A, IER5L, IFRD1, IGSF9B, IL15, IL15RA, IL17RA, IL27, IMMP2L, INCA1, INO80E, INPP4A, INVS, IRF4, IRF6, IRS1, ITGA4, ITGAD, ITGAL, ITGAM, ITGAX, ITPRID2, JAK2, JAM3, KAT6B, KAT8, KATNIP, KCNJ3, KCNK4, KCNT2, KDR, KIAA0232, KIAA0753, KIAA0825, KIF16B, KIF1C, KIF22, KIF5C, KIT, KRABD2, KRTAP24-1, L1TD1, LAMB3, LAMC1, LAP3, LAT, LDHD, LGALS3BP, LINGO2, LIPT1, LNX2, LONRF2, LPAR3, LRRC10B, LRRC14B, LRRC41, LRRC8A, LRRN3, LRTM2, LSG1, LYG1, LYG2, LYPD6B, LYRM2, MACROD1, MACROD2, MAF, MAGI2, MAN2A1, MAP10, MAP3K7, MARK2, MAZ, MBD5, MCTP1, MDFIC, MDH1, MDH2, MDN1, ME3, MED31, MFAP3L, MFF, MGAT4A, MGST1, MICAL3, MINDY3, MINK1, MIS12, MITD1, MIX23, MOB3B, MOV10, MRPL30, MRPL49, MRPL50, MRPS16, MS4A14, MSANTD3, MSANTD3-TMEFF1, MT2A, MTIF3, MTMR6, MUC1, MVP, MXI1, MYL11, MYL7, MYO1G, MYO5C, MYOF, MYOZ1, MYRF, N4BP2L1, NANP, NCAM1, NCAPD3, NCAPG, NCF1, NDST2, NDUFV3, NEK1, NEK7, NEURL4, NEUROD1, NFATC2IP, NFIA, NFRKB, NGEF, NINL, NKD2, NLRC5, NLRP1, NMS, NOVA1, NPC1L1, NPIPB6, NPIPB7, NPIPB8, NPIPB9, NR2F1, NR4A2, NR4A3, NR5A2, NRP2, NRXN2, NSUN3, NSUN6, NTM, NTNG1, NTPCR, NUDCD3, NUDT12, NUDT13, NUDT22, NUP58, NUP88, NUPR1, NXT1, NYAP2, OGDH, ONECUT1, OPCML, ORAI3, ORC3, ORC4, OTUB1, OTX1, OVOL2, PAFAH1B1, PAGR1, PALLD, PAN3, PAPOLG, PARD3B, PARP3, PARP4, PATJ, PATL1, PATL2, PBX3, PCDH10, PCDH7, PCDH9, PCF11, PCSK2, PDCD4, PDCD6, PDCL3, PDE9A, PDX1, PDZK1IP1, PELI2, PET117, PEX2, PEX26, PFKFB2, PGA3, PGA4, PGA5, PHKG2, PHTF2, PICALM, PID1, PIERCE2, PIGB, PIK3C3, PIMREG, PITPNM3, PLAAT4, PLCB3, PLD2, PLEKHG4B, PLPPR5, PLXNA2, PM20D2, PNPT1, PNRC1, POFUT4, POLA2, POLD2, POLM, POLR1D, POM121C, POMZP3, PPIA, PPP1R14B, PPP1R2, PPP1R3A, PPP3CA, PPP4R3B, PRDM10, PRDM15, PRDX5, PREX1, PROS1, PRPF19, PRR14, PRRT2, PRSS23, PRSS36, PRSS53, PRSS8, PRTG, PSMB10, PSMD1, PSME1, PSME2, PTBP2, PTER, PTGDR2, PTPN12, PTPRC, PURB, PYCARD, PYDC1, PYGB, PYGO1, R3HCC1L, RAB27A, RAB30, RABEP1, RABEP2, RARS2, RASGRP2, RASL11A, RASL11B, RBMS3, REL, RERG, REV1, RGS1, RIPK1, RIT2, RNF167, RNF31, RNF40, RNF6, RNGTT, RPAIN, RPL21, RPS6KA4, RPS6KA5, RRAGD, RRP12, RRP1B, RSBN1L, RSL24D1, RSPH1, RSU1, RWDD3, S1PR3, SAMD13, SAMTOR, SANBR, SAXO4, SBK1, SCAF4, SCG3, SCIMP, SDHA, SDHAF2, SDSL, SEC22A, SEC24C, SEC61B, SECISBP2, SEMA4D, SEMA5B, SEPHS2, SEPTIN1, SERPINB13, SERPINB5, SERPINB6, SERPINB8, SETBP1, SETD1A, SEZ6L2, SFRP5, SGF29, SH2B1, SH3PXD2A, SHOC2, SHPK, SIPA1L2, SKIC3, SLC12A7, SLC15A3, SLC15A5, SLC16A11, SLC16A13, SLC16A14, SLC19A3, SLC25A11, SLC25A18, SLC25A24, SLC25A45, SLC25A46, SLC37A1, SLC39A8, SLC3A2, SLC52A1, SLC9A3, SLC9B1, SLF1, SLIT2, SMARCA2, SMC3, SMCO4, SMIM30, SMNDC1, SNRPB2, SNX10, SNX19, SNX7, SOX1, SP100, SP110, SP140, SP140L, SPATA19, SPHKAP, SPINDOC, SPNS1, SRCAP, SRD5A3, SRSF12, SSX2IP, ST14, ST8SIA6, STAT1, STAT5A, STIL, STIP1, STRAP, STT3B, STX17, STX19, STX1B, STX4, STX5, STXBP4, STXBP6, STYXL1, SULF2, SULT1A1, SULT1A2, SULT1A4, SYK, SYNDIG1, SYNE2, SYNPR, SYT4, SYT7, SYTL2, SYVN1, TAL1, TAOK2, TBC1D10B, TBC1D8, TCF7L2, TEX10, TEX29, TFF3, TGFBR1, TGFBR2, THYN1, TIAM1, TKFC, TLCD3B, TM7SF2, TMED4, TMEFF1, TMEFF2, TMEM109, TMEM121B, TMEM126A, TMEM126B, TMEM132A, TMEM138, TMEM158, TMEM168, TMEM17, TMEM179B, TMEM216, TMEM223, TMEM232, TMEM258, TMEM44, TMEM45B, TMEM60, TMOD3, TMPRSS3, TOM1L1, TP53, TRABD2B, TRAF3IP3, TRIM72, TRIM73, TRIP12, TRMT112, TRPT1, TSGA10, TSPAN9, TTC12, TTC32, TTLL7, TUFM, TXNDC17, U2AF1, UBASH3A, UBE2D3, UBE2D4, UBE2E3, UBE2J1, UBE2L6, UBTD1, UGP2, UMODL1, UNC50, UPK3B, UQCRH, URGCP, USP12, USP18, USP6, UTP25, VAMP5, VCL, VCPIP1, VDAC2, VEGFB, VKORC1, VMO1, VPS26B, VPS37C, VRK2, VSX1, VTI1A, VWCE, WARS1, WASF3, WDPCP, WDR4, WDR5B, WDR72, WDR74, WNT7A, WRAP53, WRNIP1, XPO6, XXYLT1, YKT6, YOD1, YWHAG, ZBTB21, ZBTB41, ZBTB44, ZC2HC1A, ZDHHC11, ZDHHC11B, ZDHHC6, ZFHX4, ZFPM2, ZMIZ2, ZMYND15, ZNF189, ZNF232, ZNF292, ZNF337, ZNF385B, ZNF48, ZNF594, ZNF629, ZNF646, ZNF668, ZNF768, ZNF771, ZNF800, ZNF843, ZNF860, ZNHIT2, ZNRD2, ZP1, ZP3, ZSWIM8
Column: 41588_2025_2269_MOESM4_ESM.xlsx-Supplementary_Table_21-Unnamed_2

Genes (1099): ABCC3, ABHD13, ABHD8, ABLIM3, ABT1, ACBD4, ACO2, ACP2, ACTR1A, ACTR2, ADAM11, ADCY4, ADGRB1, ADGRB2, ADGRV1, ADIPOR1, ADO, ADSL, AGBL2, AIFM3, AIMP1, AKTIP, ALDOA, ALKBH5, ALKBH6, ALYREF, AMD1, AMFR, AMIGO3, AMT, ANAPC11, ANKRD27, ANKRD44, ANO6, ANP32B, ANTXR1, AOPEP, AP4M1, APEH, APLF, APLP1, APMAP, APOBEC3A, APOBEC3B, APOBEC3C, APOBEC3D, APOBEC3F, APOBEC3G, APOBR, APOL3, AQP10, ARFGAP2, ARFGEF2, ARGLU1, ARHGAP1, ARHGAP19, ARHGAP27, ARHGAP33, ARID5B, ARIH2, ARL11, ARL16, ARMC2, ARMC6, ARMH3, ARPC1A, ARPC1B, ARRDC2, ARRDC3, ARRDC5, ARVCF, ASCL2, ASPHD1, ASPSCR1, ATF4, ATP2A1, ATP4A, ATP5MF, ATP5MF-PTCD1, ATP9A, ATPAF2, ATRIP, ATXN2L, AUTS2, AVIL, AVPI1, AZGP1, BAG5, BAIAP2, BAMBI, BANK1, BAZ2B, BGLAP, BIRC2, BIRC6, BIVM, BMP10, BMP6, BOLL, BSN, BTN1A1, BTN2A1, BTN2A2, BTN3A1, BTN3A2, BTN3A3, BUD31, C10orf105, C10orf95, C14orf132, C19orf12, C1QB, C1QTNF4, C1orf116, C1orf198, C1orf87, C3orf18, C3orf62, CA10, CAB39L, CABCOCO1, CACNA2D2, CACTIN, CALCOCO1, CALD1, CALHM6, CALN1, CAMKV, CAPNS1, CAPNS2, CARMIL1, CAV2, CAVIN2, CBX6, CBX7, CBX8, CCDC124, CCDC134, CCDC137, CCDC144A, CCDC17, CCDC28A, CCDC40, CCDC43, CCDC51, CCDC71, CCDC82, CCNE1, CCNH, CCT3, CD151, CD164, CD19, CD248, CD302, CD38, CD5, CD6, CDC14B, CDHR4, CDIPT, CDK1, CDK2AP1, CDKN1A, CDR2L, CEBPA, CELF1, CELSR3, CENPE, CENPM, CEP131, CEP295, CEP57, CEP57L1, CES1, CETN3, CFAP119, CFAP161, CHD9, CHST8, CKAP5, CKB, CLEC1B, CLEC4A, CLN3, CLU, CMTM5, CNNM3, CNPY4, CNRIP1, CNST, COCH, COL10A1, COL16A1, COL7A1, COLGALT1, COPS3, COQ10B, COX11, COX6B1, CPSF4, CRNKL1, CRYBG1, CRYZ, CSE1L, CSNK1E, CSTPP1, CTDSPL, CTH, CTTN, CUEDC1, CUEDC2, CWC15, CXCL5, CXXC4, CYB561D2, CYB5R1, CYBRD1, CYLD, CYP2D6, CYP3A4, CYP3A43, CYP3A5, CYP3A7, DAAM1, DAG1, DALRD3, DCAF16, DCAKD, DCDC2, DCXR, DDA1, DDB2, DDX27, DEMA1, DEPDC1B, DESI1, DGCR6L, DHRS3, DIMT1, DLEU7, DMC1, DNAAF10, DNAAF19, DNAL4, DNM1, DNM3, DOCK3, DOHH, DPEP2, DPEP3, DPP4, DPY19L3, DPY30, DPYD, DRC3, DRG2, DYNLT1, EBPL, EEF2, EEPD1, EFNA5, EFNB2, EFTUD2, EGF, EHD3, EIF3C, EIF3CL, EIF3I, EIF4A3, EIF4E3, EIF5, ELAPOR1, ELAVL2, ELL, ELOVL3, ELOVL7, ENDOD1, ENKUR, EPHA5, EPHB1, EPHB4, ERCC6L2, ERCC8, ERN1, ETV2, EVPLL, EXOSC1, F13A1, FAAP100, FABP3, FAM124A, FAM161A, FAM180B, FAM184B, FAM187A, FAM76B, FANCC, FAXC, FBLN7, FBP1, FBP2, FBRS, FBXL15, FBXL17, FBXL4, FBXO48, FBXW12, FCHO1, FEM1A, FERMT3, FGD3, FKBP8, FLCN, FNBP4, FOXO3, FOXP1, FPGT, FPGT-TNNI3K, FRAT1, FRAT2, FRMD3, FTCDNL1, FTO, FUT3, FUT9, FZD2, GABARAPL1, GABBR1, GALNT1, GALNT17, GAPDHS, GBF1, GBP1, GBP2, GCA, GCG, GCH1, GEM, GID4, GIPC3, GJC1, GJC3, GKN2, GLMP, GLYATL2, GMPPB, GNAI2, GNAO1, GNAT1, GNG7, GNL3L, GOLPH3L, GPATCH8, GPBAR1, GPX1, GPX6, GRAMD1C, GRAP2, GSDMD, GSN, GSTCD, GTF3C3, GTPBP1, GUCY1A1, GUCY1B1, GXYLT2, H1-1, H1-2, H1-3, H1-4, H1-5, H2AC11, H2AC13, H2AC6, H2AC7, H2BC1, H2BC11, H2BC12, H2BC13, H2BC15, H2BC4, H2BC5, H3C12, H3C4, H4C11, H4C3, H4C8, HABP4, HAPLN3, HARBI1, HAUS5, HBM, HCRTR1, HCST, HDC, HEMK1, HEXIM1, HEXIM2, HFE, HGD, HGS, HIGD1B, HIRIP3, HKDC1, HLF, HMGN4, HOGA1, HOMER2, HPS6, HSD11B1L, HSPB6, HSPD1, HSPE1, HSPE1-MOB4, HYAL1, HYAL2, HYAL3, IDO1, IFI30, IFIH1, IFRD2, IGF1R, IGFBP2, IGFLR1, IHO1, IL12RB1, IL15, IL15RA, IL27, IMPDH2, INA, INKA1, INO80E, INPP5D, IP6K1, IP6K2, IPO11, IQCC, IQCN, IRAG1, IRX3, IRX5, IRX6, ISYNA1, ITGA2B, ITGB3, ITGB5, ITGB6, JAK2, JAK3, JMJD1C, JOSD1, JRKL, JSRP1, JUND, KBTBD4, KCNB1, KCNIP2, KCNJ10, KCNN1, KCNN4, KCNRG, KDM4B, KDM4D, KHDRBS1, KIAA0825, KIF22, KIRREL2, KLC1, KLHDC8B, KLHL22, KMT2B, KPNA3, KPNA6, LAMB2, LAMP2, LAMTOR4, LAP3, LAPTM5, LAT, LCORL, LDB1, LGALS3BP, LGALS9C, LHX8, LIG4, LIN37, LLGL1, LMNA, LMTK1, LPCAT2, LRCH4, LRFN1, LRP4, LRRC25, LRRC37A2, LRRC37A3, LRRIQ3, LRRN3, LSM4, LSMEM2, LY6D, LY75, LY75-CD302, LYNX1, LYSMD3, LZTR1, MADD, MAF, MAG, MAML2, MAP1A, MAP1LC3A, MAP2K2, MAPKAPK3, MAPT, MARCHF7, MARK3, MARS2, MAS1L, MAST3, MAZ, MBLAC2, MED15, MED28, MED9, MEF2C, MEGF6, MEIOC, MEIS1, MEMO1, MFAP3L, MFSD12, MGAT3, MGLL, MICOS13, MIEF1, MIEF2, MISP3, MITF, MMD, MMRN1, MMS19, MMS22L, MOB4, MON1A, MORN4, MOV10, MPV17L2, MRPL12, MRTFA, MSRA, MST1, MST1R, MT2A, MTCH2, MTMR2, MTURN, MUC1, MVP, MYBPC3, MYBPH, MYEOV, MYL11, MYL9, MYLK, MYO15A, MYO16, MYOF, N4BP2L1, NAA80, NAGA, NALF1, NCAPG, NCF4, NCKIPSD, NCLN, NCOA3, NDRG1, NDRG2, NDUFA6, NDUFAF2, NDUFAF3, NDUFAF8, NDUFS3, NEGR1, NENF, NFAM1, NFATC2IP, NFIC, NFKB2, NFKBID, NGLY1, NICN1, NKAIN1, NKAPL, NKD1, NKIRAS1, NLRC4, NLRC5, NMT1, NOLC1, NOVA1, NPEPPS, NPHS1, NPIPB12, NPIPB6, NPIPB7, NPIPB8, NPIPB9, NPM3, NPRL2, NPTX1, NPTXR, NR1D2, NR1H3, NR2E1, NR2F1, NR2F6, NRBF2, NRG1, NRGN, NT5C2, NT5M, NUDT19, NUDT21, NUP160, NUPR1, OAZ1, OGA, OGFOD1, OR10C1, OR11A1, OR12D3, OR14J1, OR2AE1, OR2B3, OR2H1, OR2H2, OR2J1, OR2J2, OR2J3, OR2W1, OR5V1, ORC3, OSBP2, OST4, OSTM1, OXLD1, OXSM, OXTR, P2RY12, P4HTM, PACSIN3, PAIP2, PAPOLG, PAQR6, PARP2, PARP3, PATL2, PAWR, PBRM1, PBX3, PCSK6, PCYT2, PDAP1, PDCD5, PDCD6, PDE4C, PDGFB, PDLIM1, PDSS2, PDZRN3, PEAR1, PEF1, PEMT, PEX13, PF4V1, PGAM1, PGAP1, PGBD1, PGLYRP2, PHC2, PHETA2, PHF11, PHF21A, PHF5A, PHGDH, PHKG2, PI4KA, PICALM, PICK1, PIK3AP1, PIK3R2, PILRB, PITX3, PKHD1L1, PLA2R1, PLAAT4, PLCD3, PLCL1, PLD6, PLEK, PLEK2, PLIN3, PLIN4, PLPBP, PLXNB1, PMF1-BGLAP, PMM1, PNO1, POM121L2, POP7, POU3F2, POU5F1B, PPA2, PPBP, PPIL6, PPP1R12A, PPP1R13B, PPP3R1, PPRC1, PREX1, PRKAR2A, PRKAR2B, PROS1, PROSER3, PRR14, PRR22, PRRT2, PRSS16, PSD, PSENEN, PSMA4, PSMB10, PSMC3, PSMD14, PSME1, PSME2, PTBP2, PTCD1, PTCH1, PTGER3, PTGIS, PTGS1, PTK2, PTK2B, PTP4A2, PTPMT1, PTPRF, PTPRJ, PTPRS, PUM1, PUS10, PVRIG, QARS1, QRICH1, RAB3A, RAB6B, RABEP2, RAC3, RAI1, RAMP3, RANBP1, RAPSN, RASA1, RASD1, RASSF1, RBBP4, RBFOX1, RBL2, RBM12B, RBM38, RBM42, RBM5, RBM6, RBMS1, RBPMS2, RCBTB1, REEP3, REV3L, RFTN2, RGL2, RGS1, RGS18, RGS9BP, RHOA, RHOBTB1, RIPOR2, RNASEH2B, RNF114, RNF122, RNF123, RNF31, RNF40, RPA1, RPGRIP1L, RPL15, RPL18A, RPL3, RPS19BP1, RPS6KA5, RRP12, RRP7A, RSPH9, RTKN2, RTN1, RUNDC3A, RUNX1T1, RWDD3, RYR2, SACK1D, SACK1F, SAFB, SAFB2, SALL1, SAMD14, SANBR, SAP25, SATB2, SBK1, SCAND3, SCARF2, SCGN, SDC3, SDHAF1, SDSL, SEC63, SELP, SEMA3F, SEMA4A, SEPHS2, SEPTIN1, SEPTIN3, SEPTIN4, SEPTIN5, SERINC2, SESN1, SESN3, SETDB2, SEZ6L2, SF3B1, SFXN2, SGF29, SGSM3, SH2B1, SH2D1B, SH3BGRL2, SHISA5, SHMT1, SIN3B, SLC17A3, SLC17A4, SLC22A1, SLC24A3, SLC25A1, SLC25A10, SLC25A20, SLC25A39, SLC25A44, SLC25A46, SLC26A6, SLC2A10, SLC30A6, SLC35D2, SLC38A10, SLC38A11, SLC39A13, SLC39A8, SLC40A1, SLC43A2, SLC4A10, SLC68A1, SLC6A2, SLC7A8, SLC9A8, SLF1, SLIT1, SLIT2, SMCO4, SMCR8, SMDT1, SMG5, SMIM15, SMIM5, SMOX, SMPD2, SMURF1, SNAP29, SNRNP40, SNX10, SNX3, SNX7, SOFU1, SPAST, SPATA2, SPATA32, SPATS2L, SPI1, SPNS1, SPOCD1, SPRED2, SPRYD7, SPX, SRCAP, SREBF1, SREBF2, SSBP4, ST13, STAT1, STAT5A, STAU1, STXBP4, SUFU, SUGP2, SULF2, SULT1A1, SULT1A2, SULT1A4, SUN2, SYNE2, SYNE4, SYNGR1, SYT1, TAB1, TANC1, TANGO2, TANK, TAOK2, TAPT1, TBC1D10B, TBC1D16, TBR1, TCF20, TCTA, TDRD9, TECPR1, TEPSIN, TET2, THAP7, THRB, TICAM1, TINAGL1, TLCD3B, TLE6, TLL2, TLN1, TM4SF1, TM9SF3, TMA7, TMEM115, TMEM140, TMEM147, TMEM161A, TMEM161B, TMEM232, TMEM234, TMEM39B, TMEM71, TMEM79, TMEM89, TMOD1, TMUB2, TNFAIP2, TNFRSF13B, TNFSF4, TNNI3K, TNNT1, TNRC6B, TOM1L1, TOM1L2, TOP2B, TOP3A, TOX3, TP53INP1, TRAIP, TREML1, TREX1, TRIM13, TRIM27, TRIM38, TRIM4, TRIM8, TRIQK, TRMT2A, TRMT61A, TSACC, TSC22D1, TSHZ3, TSLIG1, TSNARE1, TSPAN33, TSPAN9, TSSC4, TST, TTC27, TTC32, TUBA8, TUFM, TUSC2, TVP23B, TYROBP, TYW3, U2AF1L4, UBA52, UBA7, UBB, UBD, UBE2D3, UBE2E1, UBE2E2, UBE2L6, UBE2V1, UBN1, UBTD1, UCN2, ULK1, UNC5D, UPK1A, UQCRC1, USF2, USP19, USP34, USP4, VAMP5, VCPIP1, VDAC3, VMP1, VSIG2, VWF, WARS1, WASF3, WBP1L, WBP2NL, WDFY2, WDR19, WDR6, WDSUB1, WNT5B, WNT7A, WWC1, XBP1, XDH, XPNPEP3, XPO1, XPO6, XRCC3, XRCC6, YIPF4, YJU2, YPEL5, ZBED8L, ZBTB32, ZBTB7A, ZCCHC17, ZCWPW1, ZDHHC16, ZFYVE16, ZFYVE21, ZFYVE27, ZKSCAN1, ZKSCAN3, ZKSCAN4, ZKSCAN5, ZKSCAN8, ZMYND10, ZMYND8, ZNF165, ZNF184, ZNF311, ZNF322, ZNF365, ZNF367, ZNF385D, ZNF391, ZNF394, ZNF48, ZNF536, ZNF554, ZNF629, ZNF655, ZNF703, ZNF74, ZNF77, ZNF771, ZNF782, ZNF789, ZNF800, ZNFX1, ZRANB2, ZSCAN12, ZSCAN16, ZSCAN21, ZSCAN23, ZSCAN25, ZSCAN31, ZSCAN9, ZSWIM6
Column: 41588_2025_2269_MOESM4_ESM.xlsx-Supplementary_Table_22-Unnamed_1

Genes (1123): ABCC3, ABHD13, ABHD8, ABLIM3, ABT1, ACBD4, ACO2, ACP2, ACTR1A, ACTR2, ADAM11, ADCY4, ADGRB1, ADGRB2, ADGRV1, ADIPOR1, ADO, ADSL, AGBL2, AIFM3, AIMP1, AKTIP, ALDOA, ALKBH5, ALKBH6, ALYREF, AMD1, AMFR, AMIGO3, AMT, ANAPC11, ANKRD27, ANKRD44, ANO6, ANP32B, ANTXR1, AOPEP, AP4M1, APEH, APLF, APLP1, APMAP, APOBEC3A, APOBEC3B, APOBEC3C, APOBEC3D, APOBEC3F, APOBEC3G, APOBR, APOL3, AQP10, ARFGAP2, ARFGEF2, ARGLU1, ARHGAP1, ARHGAP19, ARHGAP27, ARHGAP33, ARID5B, ARIH2, ARL11, ARL16, ARMC2, ARMC6, ARMH3, ARPC1A, ARPC1B, ARRDC2, ARRDC3, ARRDC5, ARVCF, ASCL2, ASPHD1, ASPRV1, ASPSCR1, ATF4, ATP2A1, ATP4A, ATP5MF, ATP5MF-PTCD1, ATP9A, ATPAF2, ATRIP, ATXN2L, AUTS2, AVIL, AVPI1, AZGP1, BAG5, BAIAP2, BAMBI, BANK1, BAZ2B, BGLAP, BIRC2, BIRC6, BIVM, BMP10, BMP6, BOLL, BSN, BTN1A1, BTN2A1, BTN2A2, BTN3A1, BTN3A2, BTN3A3, BUD31, C10orf105, C10orf95, C14orf132, C19orf12, C1QB, C1QTNF4, C1orf116, C1orf198, C1orf87, C3orf18, C3orf62, CA10, CAB39L, CABCOCO1, CACNA2D2, CACTIN, CALCOCO1, CALD1, CALHM6, CALN1, CAMKV, CAPNS1, CAPNS2, CARMIL1, CAV2, CAVIN2, CBX6, CBX7, CBX8, CCDC124, CCDC134, CCDC137, CCDC144A, CCDC17, CCDC28A, CCDC40, CCDC43, CCDC51, CCDC71, CCDC82, CCNE1, CCNH, CCT3, CD151, CD164, CD19, CD248, CD302, CD38, CD5, CD6, CDC14B, CDHR4, CDIPT, CDK1, CDK2AP1, CDKN1A, CDR2L, CEBPA, CELF1, CELSR3, CENPE, CENPM, CEP295, CEP57, CEP57L1, CES1, CETN3, CFAP119, CFAP161, CHD9, CHST8, CKAP5, CKB, CLEC1B, CLEC4A, CLN3, CLU, CMTM5, CNNM3, CNPY4, CNRIP1, CNST, COCH, COL10A1, COL16A1, COL7A1, COLGALT1, COPS3, COQ10B, COX11, COX6B1, CPSF4, CRNKL1, CRYZ, CSE1L, CSNK1E, CSTPP1, CTDSPL, CTH, CTTN, CUEDC1, CUEDC2, CWC15, CXCL5, CXXC4, CYB561D2, CYB5R1, CYBRD1, CYLD, CYP2D6, CYP3A4, CYP3A43, CYP3A5, CYP3A7, DAAM1, DAG1, DALRD3, DCAF16, DCAKD, DCDC2, DCXR, DDA1, DDB2, DDX27, DEMA1, DEPDC1B, DESI1, DGCR6L, DHRS3, DIMT1, DLEU7, DMC1, DNAAF10, DNAAF19, DNAL4, DNM1, DNM3, DOCK3, DOHH, DPEP2, DPEP3, DPP4, DPY19L3, DPY30, DPYD, DRC3, DRG2, DYNLT1, EBPL, EEF2, EEPD1, EFNA5, EFNB2, EFTUD2, EGF, EHD3, EIF3C, EIF3CL, EIF3I, EIF4A3, EIF4E3, EIF5, ELAPOR1, ELAVL2, ELL, ELOVL3, ELOVL7, ENDOD1, ENKUR, EPHA5, EPHB1, EPHB4, ERCC6L2, ERCC8, ERN1, ETV2, EVPLL, EXOSC1, F13A1, FAAP100, FABP3, FAM124A, FAM161A, FAM180B, FAM184B, FAM187A, FAM76B, FANCC, FAXC, FBLN7, FBP1, FBP2, FBRS, FBXL15, FBXL17, FBXL4, FBXO48, FBXW12, FCHO1, FEM1A, FERMT3, FGD3, FKBP8, FLCN, FNBP4, FOXO3, FOXP1, FPGT, FPGT-TNNI3K, FRAT1, FRAT2, FRMD3, FTCDNL1, FTO, FUT3, FUT9, FZD2, GABARAPL1, GABBR1, GALNT1, GALNT17, GAPDHS, GBF1, GBP1, GBP2, GCA, GCG, GCH1, GEM, GID4, GIPC3, GJC1, GJC3, GKN2, GLMP, GLYATL2, GMPPB, GNAI2, GNAO1, GNAT1, GNG7, GNL3L, GOLPH3L, GPATCH8, GPBAR1, GPX1, GPX6, GRAMD1C, GRAP2, GSDMD, GSN, GSTCD, GTF3C3, GTPBP1, GUCY1A1, GUCY1B1, GXYLT2, H1-1, H1-2, H1-3, H1-4, H1-5, H2AC11, H2AC12, H2AC13, H2AC14, H2AC15, H2AC16, H2AC17, H2AC4, H2AC6, H2AC7, H2AC8, H2BC1, H2BC11, H2BC12, H2BC13, H2BC14, H2BC15, H2BC17, H2BC5, H2BC9, H3C1, H3C10, H3C11, H3C12, H3C2, H3C3, H3C4, H3C6, H3C7, H3C8, H4C1, H4C11, H4C12, H4C13, H4C2, H4C3, H4C4, H4C5, H4C6, H4C8, H4C9, HABP4, HAPLN3, HARBI1, HAUS5, HBM, HCRTR1, HCST, HDC, HEMK1, HEXIM1, HEXIM2, HFE, HGD, HGS, HIGD1B, HIRIP3, HKDC1, HLF, HMGN4, HOGA1, HOMER2, HPS6, HSD11B1L, HSPB6, HSPD1, HSPE1, HSPE1-MOB4, HYAL1, HYAL2, HYAL3, IDO1, IFI30, IFIH1, IFRD2, IGF1R, IGFBP2, IGFLR1, IHO1, IL12RB1, IL15, IL15RA, IL27, IMPDH2, INA, INKA1, INO80E, INPP5D, IP6K1, IP6K2, IPO11, IQCC, IQCN, IRAG1, IRX3, IRX5, IRX6, ISYNA1, ITGA2B, ITGB3, ITGB5, ITGB6, JAK2, JAK3, JMJD1C, JOSD1, JRKL, JSRP1, JUND, KBTBD4, KCNB1, KCNIP2, KCNJ10, KCNN1, KCNN4, KCNRG, KDM4B, KDM4D, KHDRBS1, KIAA0825, KIF22, KIRREL2, KLC1, KLHDC8B, KLHL22, KMT2B, KPNA3, KPNA6, LAMB2, LAMP2, LAMTOR4, LAP3, LAPTM5, LAT, LCORL, LDB1, LGALS3BP, LGALS9C, LHX8, LIG4, LIN37, LLGL1, LMNA, LMTK1, LPCAT2, LRCH4, LRFN1, LRP4, LRRC25, LRRC37A2, LRRC37A3, LRRIQ3, LRRN3, LSM4, LSMEM2, LY6D, LY75, LY75-CD302, LYNX1, LYSMD3, LZTR1, MACF1, MADD, MAF, MAG, MAML2, MAP1A, MAP1LC3A, MAP2K2, MAPKAPK3, MAPT, MARCHF7, MARK3, MARS2, MAS1L, MAST3, MAZ, MBLAC2, MED15, MED28, MED9, MEF2C, MEGF6, MEIOC, MEIS1, MEMO1, MFAP3L, MFSD12, MGAT3, MGLL, MICOS13, MIEF1, MIEF2, MITF, MMD, MMRN1, MMS19, MMS22L, MOB4, MON1A, MORN4, MOV10, MPV17L2, MRPL12, MRTFA, MSRA, MST1, MST1R, MT2A, MTCH2, MTMR2, MTURN, MUC1, MVP, MYBPC3, MYBPH, MYEOV, MYL11, MYL9, MYLK, MYO15A, MYO16, MYOF, N4BP2L1, NAGA, NALF1, NCAPG, NCF4, NCKIPSD, NCLN, NCOA3, NDRG1, NDRG2, NDUFA6, NDUFAF2, NDUFAF3, NDUFAF8, NDUFS3, NEGR1, NENF, NFAM1, NFATC2IP, NFIC, NFKB2, NFKBID, NGLY1, NICN1, NKAIN1, NKAPL, NKD1, NKIRAS1, NLRC4, NLRC5, NMT1, NOLC1, NOVA1, NPEPPS, NPHS1, NPIPB6, NPIPB7, NPIPB8, NPIPB9, NPM3, NPRL2, NPTX1, NPTXR, NR1D2, NR1H3, NR2E1, NR2F1, NR2F6, NRBF2, NRG1, NRGN, NT5C2, NT5M, NUDT19, NUDT21, NUP160, NUPR1, OAZ1, OGA, OGFOD1, OR10C1, OR11A1, OR12D2, OR12D3, OR14J1, OR2AE1, OR2B3, OR2H1, OR2H2, OR2J1, OR2J2, OR2J3, OR2W1, OR5V1, ORC3, OSBP2, OST4, OSTM1, OXLD1, OXSM, OXTR, P2RY12, P4HTM, PACSIN3, PAGR1, PAIP2, PAPOLG, PAQR6, PARP2, PARP3, PATL2, PAWR, PBRM1, PBX3, PCSK6, PCYT2, PDAP1, PDCD5, PDCD6, PDE4C, PDGFB, PDLIM1, PDSS2, PDZRN3, PEAR1, PEF1, PEMT, PEX13, PF4V1, PGAM1, PGAP1, PGBD1, PGLYRP2, PHC2, PHETA2, PHF11, PHF21A, PHF5A, PHGDH, PHKG2, PI4KA, PICALM, PICK1, PIK3AP1, PIK3R2, PILRB, PITX3, PKHD1L1, PLA2R1, PLAAT4, PLCD3, PLCL1, PLD6, PLEK, PLEK2, PLIN3, PLIN4, PLPBP, PLXNB1, PMF1-BGLAP, PMM1, PNO1, POM121L2, POP7, POU3F2, POU5F1B, PPA2, PPBP, PPIL6, PPP1R12A, PPP1R13B, PPP3R1, PPRC1, PREX1, PRKAR2A, PRKAR2B, PROS1, PROSER3, PRR14, PRR22, PRRT2, PRSS16, PSD, PSENEN, PSMA4, PSMB10, PSMC3, PSMD14, PSME1, PSME2, PTBP2, PTCD1, PTCH1, PTGER3, PTGIS, PTGS1, PTK2, PTK2B, PTP4A2, PTPMT1, PTPRF, PTPRJ, PTPRS, PUM1, PUS10, PVRIG, QRICH1, RAB3A, RAB6B, RABEP2, RAC3, RAI1, RAMP3, RANBP1, RAPSN, RASA1, RASD1, RASSF1, RBBP4, RBFOX1, RBL2, RBM12B, RBM38, RBM42, RBM5, RBM6, RBMS1, RBPMS2, RCBTB1, REEP3, REV3L, RFTN2, RGL2, RGS1, RGS18, RGS9BP, RHOA, RHOBTB1, RIMBP3, RIPOR2, RNASEH2B, RNF114, RNF122, RNF123, RNF31, RNF40, RPA1, RPGRIP1L, RPL15, RPL18A, RPL3, RPS19BP1, RPS6KA5, RRP12, RRP7A, RSPH9, RTKN2, RTN1, RUNDC3A, RUNX1T1, RWDD3, RYR2, SACK1D, SACK1F, SAFB, SAFB2, SALL1, SAMD14, SANBR, SAP25, SATB2, SBK1, SCAND3, SCARF2, SCGN, SDC3, SDHAF1, SDSL, SEC63, SELP, SEMA3F, SEMA4A, SEPHS2, SEPTIN1, SEPTIN3, SEPTIN4, SEPTIN5, SERINC2, SESN1, SESN3, SETDB2, SEZ6L2, SF3B1, SFXN2, SGF29, SGSM3, SH2B1, SH2D1B, SH3BGRL2, SHISA5, SHMT1, SIN3B, SLC17A3, SLC17A4, SLC22A1, SLC24A3, SLC25A1, SLC25A10, SLC25A20, SLC25A39, SLC25A44, SLC25A46, SLC26A6, SLC2A10, SLC30A6, SLC35D2, SLC38A10, SLC38A11, SLC39A13, SLC39A8, SLC40A1, SLC43A2, SLC4A10, SLC68A1, SLC6A2, SLC7A8, SLC9A8, SLF1, SLIT1, SLIT2, SMCO4, SMCR8, SMDT1, SMG5, SMIM15, SMIM5, SMOX, SMPD2, SMURF1, SNAP29, SNRNP40, SNX10, SNX3, SNX7, SOFU1, SPAST, SPATA2, SPATA32, SPATS2L, SPI1, SPNS1, SPOCD1, SPRED2, SPRYD7, SPX, SRCAP, SREBF1, SREBF2, SSBP4, ST13, STAT1, STAT5A, STAU1, STXBP4, SUFU, SUGP2, SULF2, SULT1A1, SULT1A2, SULT1A4, SUN2, SYNE2, SYNE4, SYNGR1, SYT1, TAB1, TANC1, TANGO2, TANK, TAOK2, TAPT1, TBC1D10B, TBC1D16, TBR1, TCF20, TCTA, TDRD9, TECPR1, TEPSIN, TET2, THAP7, THRB, TICAM1, TINAGL1, TLCD3B, TLE6, TLL2, TLN1, TM4SF1, TM9SF3, TMA7, TMEM115, TMEM140, TMEM147, TMEM161A, TMEM161B, TMEM232, TMEM234, TMEM39B, TMEM71, TMEM79, TMEM89, TMOD1, TMUB2, TNFAIP2, TNFRSF13B, TNFSF4, TNNI3K, TNNT1, TNRC6B, TOM1L1, TOM1L2, TOP2B, TOP3A, TOX3, TP53INP1, TRAIP, TREML1, TREX1, TRIM13, TRIM27, TRIM38, TRIM4, TRIM8, TRIQK, TRMT2A, TRMT61A, TSACC, TSC22D1, TSHZ3, TSLIG1, TSNARE1, TSPAN33, TSPAN9, TSSC4, TST, TTC27, TTC32, TUBA8, TUFM, TUSC2, TVP23B, TYROBP, TYW3, U2AF1L4, UBA52, UBA7, UBB, UBD, UBE2D3, UBE2E1, UBE2E2, UBE2L6, UBE2V1, UBN1, UBTD1, UCN2, ULK1, UNC5D, UPK1A, UQCRC1, USF2, USP19, USP34, USP4, VAMP5, VCPIP1, VDAC3, VMP1, VSIG2, VWF, WARS1, WASF3, WBP1L, WBP2NL, WDFY2, WDR19, WDR6, WDSUB1, WNT5B, WNT7A, WWC1, XBP1, XDH, XPNPEP3, XPO1, XPO6, XRCC3, XRCC6, YIPF4, YJU2, YPEL5, ZBED8L, ZBTB32, ZBTB7A, ZCCHC17, ZCWPW1, ZDHHC16, ZFYVE16, ZFYVE21, ZFYVE27, ZKSCAN1, ZKSCAN3, ZKSCAN4, ZKSCAN5, ZKSCAN8, ZMYND10, ZMYND8, ZNF165, ZNF184, ZNF311, ZNF322, ZNF365, ZNF367, ZNF385D, ZNF391, ZNF394, ZNF48, ZNF536, ZNF554, ZNF629, ZNF655, ZNF703, ZNF74, ZNF77, ZNF771, ZNF782, ZNF789, ZNF800, ZNFX1, ZRANB2, ZSCAN12, ZSCAN16, ZSCAN21, ZSCAN23, ZSCAN25, ZSCAN31, ZSCAN9, ZSWIM6
Column: 41588_2025_2269_MOESM4_ESM.xlsx-Supplementary_Table_22-Unnamed_2

Genes (726): ABCG1, ABT1, ACAD10, ACCS, ACP5, ACVR1, ADAM15, ADAM28, ADGRE5, ADGRV1, ADRB2, AGK, AGPAT4, AHNAK, AIM2, AK5, AKR1C3, AKTIP, ALDH2, ALKAL2, ALPK1, AMFR, AMPD1, ANG, ANKRD28, ANKRD55, ANTXR2, ANXA1, ANXA2, ANXA4, ANXA5, AP4B1, APBA2, APCDD1, APMAP, APOL2, APOL3, ARB2A, ARHGEF40, ARID5B, ARK2C, ATF7IP, ATP2B1, ATP2B4, ATXN2, AXIN2, B4GALT4, BAIAP2, BAIAP3, BANK1, BATF2, BBIP1, BCAS2, BCL11A, BCL11B, BCL2, BCL2L15, BEST1, BFSP1, BHLHE40, BLK, BLNK, BRAP, BTLA, BTN1A1, BTN2A1, BTN2A2, BTN3A1, BTN3A2, BTN3A3, C11orf24, C12orf75, C1QB, C1orf162, C4BPA, C6orf62, CAB39, CACNA1E, CACNA1I, CALHM2, CALHM6, CAPNS2, CAPZA1, CARMIL1, CARNS1, CASP1, CCDC191, CCDC50, CCDC85C, CCDC97, CCN3, CCND2, CCNH, CCR1, CD22, CD248, CD274, CD46, CD5, CD55, CD58, CD6, CD69, CD7, CD79A, CD79B, CD83, CD8A, CD99, CDCA7, CEBPE, CES1, CETN3, CFAP45, CHCHD7, CKB, CLC, CNIH4, CNTNAP2, CNTNAP3, COBLL1, COCH, COL19A1, COLQ, CPPED1, CPSF7, CPVL, CR2, CRACDL, CRIP1, CRYZ, CSDE1, CTLA4, CTNNA1, CTSA, CTTNBP2NL, CUEDC1, CXCL10, CXCL9, CXCR5, CYB561, CYFIP2, CYLD, CYP1B1, CYP2S1, CYTH1, DCDC2, DCLRE1B, DDIT4, DENND2C, DENND2D, DHRS3, DHRS9, DHX34, DNAJB5, DNAJC5, DOCK10, DOCK9, DPP4, DPYD, DPYSL2, DSTN, DUSP18, DUSP22, DUSP3, DYNC1LI1, DYNC2I2, DYRK1B, DYSF, DZIP3, EBF1, ECT2, EDC4, EEIG2, EFHC1, EFHD2, EFNA1, EHD1, EML4, EMP1, EMP3, EPB41L3, EPG5, EPHA1, EPHX2, EPSTI1, ETV7, EXOC6, EZR, F12, FAM110C, FAM171A1, FAM216A, FAM241B, FAM53B, FANCA, FAR2, FBLN5, FBLN7, FCER2, FCGR1A, FCGR2B, FCRL5, FCRLA, FOS, FOSB, FPGT, FPGT-TNNI3K, FRAT1, FRMPD3, FTO, FUZ, FYB1, GABARAPL1, GABBR1, GADD45B, GALC, GALK1, GALNT12, GAS7, GBP1, GBP2, GBP5, GGT5, GIMAP5, GIMAP6, GLB1L2, GMNN, GNAO1, GPN3, GPR150, GPR162, GPR65, GPX6, GRAMD1C, GRB10, GRINA, GRPEL2, GSAP, GSDMD, GSN, GZMH, H1-1, H1-2, H1-3, H1-4, H1-5, H1-6, H2AC11, H2AC13, H2AC6, H2AC7, H2BC1, H2BC11, H2BC12, H2BC13, H2BC15, H2BC4, H2BC5, H3C12, H3C4, H4C11, H4C3, H4C8, HAPLN3, HECTD4, HERPUD1, HFE, HIPK1, HIPK2, HIPK3, HKDC1, HMGN4, HOOK1, HRK, HS3ST1, HVCN1, ICAM1, ICAM2, IDO1, IDS, IFI44L, IFNLR1, IFT38, IL11RA, IL12RB2, IL15RA, IL18BP, IL18R1, IL18RAP, IL1RAP, IL2RA, IL2RB, INKA2, INPP1, INPP4B, INSIG1, IPCEF1, IQCN, IQGAP2, IRAG1, IRF4, IRF8, IRX3, IRX5, IRX6, ISM1, ITGA5, ITK, ITM2C, JAML, JCHAIN, JMJD1C, JUN, JUND, KARS1, KCNH8, KCNJ15, KDM2A, KIAA0825, KIF3B, KLF4, KLF6, KLHL14, KLHL3, KLRB1, KPNB1, KRAS, LAG3, LAMA5, LAMC1, LAP3, LDB2, LDHB, LDLRAP1, LEF1, LEPROTL1, LGALS1, LGALS12, LGALS3BP, LMCD1, LMNA, LMTK2, LPCAT2, LPGAT1, LRIG1, LRRFIP1, LRRIQ3, LTBP3, LY6E, LYSMD3, MACF1, MAGI3, MAL, MAPK14, MAPKAPK5, MAPRE3, MBLAC2, MC4R, MCL1, MCOLN3, MCTP1, MDFIC, MED25, MEF2C, MINDY1, MLKL, MMP9, MORC2, MS4A1, MS4A4A, MS4A6A, MS4A7, MSRB2, MT1A, MT1E, MT1F, MT1G, MT1H, MT1M, MT1X, MT2A, MTMR10, MTMR3, MTSS1, MTX1, MXD1, MXI1, MYBL1, MYLIP, MZB1, NAA25, NCAM1, NCAPG, NEGR1, NELL2, NFIX, NFKB1, NHSL2, NKAPL, NLRC5, NOD2, NOL4L, NR1H3, NR2F1, NR3C2, NR4A2, NRAS, NSMAF, NT5E, NUAK1, NUB1, NUDT21, NUMA1, NUMB, OAS2, OBSCN, OGFOD1, OPRL1, OR11A1, OR14J1, OR2B2, OR2B3, OR2B6, OR2H2, OR2J1, OR2J2, OR2J3, OR2W1, OR5V1, OSBPL10, OTOF, OXER1, OXNAD1, P2RY14, PACSIN2, PARM1, PARP14, PARP2, PARP3, PARP9, PATJ, PAX5, PBXIP1, PCED1B, PDCD1LG2, PDCD4, PDE7B, PDLIM1, PGBD1, PGD, PGLYRP1, PGS1, PHETA1, PHOSPHO1, PHTF1, PIGB, PIGN, PIK3R1, PLAAT4, PLCG1, PLD1, PLEKHB1, PMAIP1, PMEPA1, PMP22, PNOC, PNPLA6, POC5, POLA2, POLB, POLD3, POM121L2, PPM1J, PPP4R1, PPTC7, PRKCA, PRSS16, PRSS23, PRSS33, PSMB10, PSME1, PSME2, PTGER3, PTGS2, PTPN11, PTPN22, PTPN4, PTPRK, RAB11A, RAB11FIP5, RAB20, RABAC1, RABGAP1L, RALGDS, RALGPS2, RAP2A, RAPGEF2, RASA1, RASGEF1A, RASGRF2, RBBP8, RBM47, RCAN3, REC8, RELCH, RELL1, RFX2, RGL4, RGS2, RGS9, RHOB, RHOBTB3, RHOC, RIPK2, RIPOR2, RMDN3, RNF141, RNF144A, RNF152, RNGTT, RPGR, RPGRIP1L, RPL6, RRM2, RRP12, RSBN1, RTP5, RUBCNL, S100A10, S100A4, SAMD9L, SASH1, SCAND3, SCARF1, SCGN, SDSL, SECTM1, SEL1L3, SELENOS, SEPTIN11, SERPINE2, SERPING1, SERTAD2, SETBP1, SFMBT1, SFTPD, SGCE, SH2B3, SH2D1B, SH3GLB1, SH3RF2, SH3YL1, SHISA5, SHOC2, SIGLEC6, SIKE1, SIRPG, SLC12A6, SLC15A4, SLC16A1, SLC16A10, SLC17A1, SLC17A2, SLC17A3, SLC17A4, SLC20A1, SLC22A17, SLC29A1, SLC31A2, SLC35D1, SLC38A11, SLC39A8, SLC6A2, SLC7A6, SLC7A8, SLF1, SLK, SMC3, SMNDC1, SMPD3, SNX2, SORT1, SOX8, SPART, SPATS2L, SQLE, SQOR, SRBD1, SRC, SREBF1, ST7L, ST8SIA1, STAT1, STAT4, STAT5A, STN1, STXBP5, SULF2, SUSD3, SWAP70, SYNE2, SYT17, SYT6, TAGAP, TAGLN2, TAPBPL, TBC1D2B, TBC1D31, TBC1D9, TCF3, TCF4, TCF7L2, TCL1A, TCL1B, TCP11L2, TCTN1, TEDC1, TESPA1, TGIF1, THBS3, TIMM10, TIPARP, TM9SF4, TMC6, TMEM106B, TMEM11, TMEM116, TMEM131L, TMEM161B, TMEM200A, TMEM204, TMEM43, TMEM51, TMEM71, TMX4, TNFRSF13B, TNFRSF13C, TNFRSF14, TNFRSF17, TNFRSF25, TNNI3K, TOP6BL, TOX2, TP53INP2, TPO, TPPP3, TRAFD1, TRAK1, TRANK1, TREM1, TRIM21, TRIM27, TRIM38, TRIM8, TRPC1, TSC22D3, TSPAN13, TSPAN18, TSPAN2, TSSC4, TTC21A, TTC7A, TUBA1A, TUBB4B, TUBB6, TXK, TXNDC5, TYW3, UBA7, UBASH3A, UBE2A, UBE2J1, UBE2L6, UCP2, UPP1, VAMP5, VCAN, VCPIP1, VIM, VPREB3, VPS29, VPS37C, VPS9D1, VSIG10, VTI1A, WARS1, WDFY1, WDFY2, WDR19, WEE1, WHRN, WIPI1, WNT5B, WSB2, WWP1, XPC, XRCC6, XRN1, YWHAH, YWHAQ, ZCCHC14, ZDHHC1, ZDHHC23, ZDHHC6, ZEB2, ZFHX3, ZKSCAN3, ZKSCAN4, ZKSCAN8, ZMIZ1, ZNF165, ZNF184, ZNF296, ZNF311, ZNF322, ZNF337, ZNF391, ZNF480, ZNF683, ZRANB2, ZSCAN12, ZSCAN16, ZSCAN23, ZSCAN31, ZSCAN9
Column: 41588_2025_2269_MOESM4_ESM.xlsx-Supplementary_Table_23-Unnamed_1

Paper: PMC12626885 (part 3 of 5)
